Gene lists read by software from the paper's tables and supplementary files (Rummagene). Names were converted to human gene symbols, whatever the organism studied; row order is not kept.

Genes (7): CCR7, CD274, SELL, ICAM1, SELP, CD80, CD44
Column: AJT-22-386-s001.docx-0-Antibody
Caption: in DRP1KDs were reduced compared to wildtype MCECs, as determined by Western blotting (Figure **S1**)  Supplementary Material  Click here for additional data file

Paper: PMC8813895
